Paper: PMC12751454
Source: Rummagene, which extracts columns of genes from supplementary tables. Genes are given as human symbols even where the study used another organism, and not in the table's order.

Column: 40001_2025_Article_3553.nxml-Table_1-Gene
Genes (9): LARGE2 ARHGEF3 GAPDH CD79A CPS1 EPHB2 CLEC7A ADGRE3 OAS3
